Paper: PMC9052922 (part 3 of 5)
Source: Rummagene, which extracts columns of genes from supplementary tables. Genes are given as human symbols even where the study used another organism, and not in the table's order.

Column: 2020_267096_NAPOLI_TABS7_SUPPL.xlsx-Common_Genes_MACS_SPP-ENSEMBL
Genes (1750): MGAT4C, SPP1, CNOT6L, HNF4G, SLCO4C1, CBLN2, IGF1, YWHAB, KHDRBS2, RGPD1, PPFIA2, CNTLN, CACNB2, KLHL1, NDUFV1, TNIK, EIF3L, HAO1, NXPH1, PTEN, LRRK2, EOMES, STIM2, PCNX2, FIGN, SPPL3, LRGUK, LLPH, CHSY3, PAX6, FGD6, CHRNA9, TMPRSS11D, CHL1, MKLN1, CWH43, KLF12, NALCN, FSD1L, CEP350, NEUROD1, CHODL, MDFIC, NRG1, FHIP1A, TMTC3, DPP6, LMBR1, ODF1, DOCK9, RALGAPA1, FAP, NWD2, ERICH4, SLC2A9, SSBP2, ARIH1, SORL1, RUBCNL, PPM1B, ARL15, ONECUT1, ZSWIM6, TDRD7, ARAP2, ARL4A, ADGRB3, CNTN5, FAM3C, SLC35F1, SLC44A1, SLC39A10, SESTD1, HAO2, TLCD4-RWDD3, CEP126, JPH1, TANC2, NR3C2, GALNT7, OSMR, ZNF236, PRMT6, GLYATL1, OSBPL1A, DIAPH3, TFAM, FSTL5, TPGS2, AAMDC, CD226, RIPK2, RAPGEF6, GNPDA2, TOP6BL, DIP2B, EFR3B, PIGK, AP3B1, SYK, ZFX, CFAP20DC, TBC1D32, ELAVL2, DIAPH2, RAPGEF2, JAZF1, MBL2, PRKCA, DSC3, PPFIBP2, KAT6B, TECRL, DPP10, MADD, PPP2R3A, HIVEP3, SMAD2, GALR1, AFG2A, DSC1, SRGAP1, ACTR3B, MYBPHL, NKX6-1, OR4E2, HENMT1, HINT1, PDE4B, APBB1IP, DCHS2, RPL5, SUCO, ATP10D, EMB, CEP83, MAPK10, DPYD, GRIA4, UFSP2, FBXL13, CABIN1, CD3D, TCF7L2, GCA, TAFA2, SLC8A1, CTNND2, TAC1, GPCPD1, IRX1, RAP1GDS1, CAPZA3, TOR2A, TCN1, PLSCR4, FAR2, MINAR2, NRG3, MDM4, DZANK1, DTL, PHACTR1, QPCT, CPQ, ZPBP, E2F6, MME, KIAA1328, PAPPA2, KCNT2, CCDC13, PELI1, VWA3B, DCDC2, TCP11, NOL4, TSLIG3A, MET, TRDN, DNAJC3, SEMA3A, TMEM108, ADAMTSL1, KCTD18, KIF21A, SETX, SLITRK6, PRDM8, COX16, INPP4B, PCNP, TNKS, GOT2, GRID2, SNORC, PRICKLE1, RIMS1, STAT5A, CWC27, CBFA2T2, RPS6KB1, WDTC1, BRD7, CDKL4, ENAH, FBXO10, PPARGC1A, PAM, MARCHF1, INTU, EHBP1, PI4K2B, PIK3AP1, AFM, AGBL4, STXBP5L, SENP1, OR13F1, TMEM68, COPS8, DIRAS2, HIGD1C, CNR1, CALN1, SMARCD3, ANKS1B, HNMT, LUM, IPO11, PLA2G4A, MEF2A, VSTM2A, PLOD2, MEOX2, NUP153, C1GALT1, SAMD9, TNIP3, MAB21L2, MZT1, CHST2, KITLG, SDHAF3, CA8, HMCN1, ANP32D, ZNF823, LMO7, GBE1, ATL2, PLA2G7, DENND5B, OLFM3, PHLPP1, SNCAIP, DTNA, FANCL, LAMA2, MPEG1, TEK, PALLD, ULK2, RTP4, IL20RB, PHTF2, UVRAG, TRAPPC9, ABCA1, LRRC1, EML2, HCN1, CDH12, RAB5IF, KCNA4, DDX42, MRO, PIP4K2A, DDAH1, ZNF385D, PKD1L1, PMAIP1, SPAG17, MTTP, TMEM45A, KCNV2, ZC3H12D, ACACA, COL11A1, MACROD2, RANBP17, TRIM36, POU3F4, GATA3, ANGPT1, EBF1, SPATS2L, SOX5, EPB41L4A, SLC38A2, ABCG8, CCDC6, LHX8, NREP, DISP1, GUCY1A2, DCDC1, SLN, HDLBP, DOCK7, SMIM20, SLC35E3, KCND2, GPR26, DOK5, ANKS1A, SUCLG2, EDIL3, SEMA3E, ULK4, TFPI, DSG1, TANK, FNDC3A, CAPN3, UNC5D, SLCO3A1, AKT3, CHD1L, MTX2, NSD1, MFHAS1, SLC43A2, C12orf75, ARL6IP6, ALDOB, RARS2, JADE1, TMPRSS15, PGR, CTSC, ZBTB10, SOX14, SMYD3, FNDC9, NCAM1, MRTFA, SPATA16, CCDC190, SDK1, ICA1L, BARHL2, UGGT2, SIAH1, ATXN7L3B, CSMD3, CNTNAP2, SYT10, RIPK4, CYP2R1, LRRC3B, TEX47, FZD6, HLA-B, TICAM1, TMEM260, DACH1, SLC12A2, CADPS, ANKRD30A, TSPAN12, TFEC, NIBAN1, SYNPO2, FBXO4, CTXN3, CARMIL1, CACNG5, L3MBTL4, OPRPN, CCNI, ADAMTS3, PIK3C2G, ALDH1A3, EVA1A, DNAH11, NCOA2, ABRA, KLHL4, ECT2, PDGFD, GPHN, TRHR, PDZRN3, HS3ST5, MTREX, EFR3A, LMO3, NIF3L1, SYNE2, ERICH3, RNGTT, GPC5, PLPPR4, FAM184A, LIN9, TTN, GKN1, TBL1XR1, FSTL4, FZD1, TMEM232, CSMD1, CCSER1, AHR, KCTD8, CBLB, DNAH14, AGTPBP1, TPRG1, GRIN3A, TRPM6, CETN3, PLXNA4, GNAI1, ZNF385B, LRIG3, CASK, LSM8, TRIQK, NRXN3, MARCKS, LRRTM4, CDC50B, TEX9, BRINP2, DUSP26, PIK3CG, LPL, ABL2, NTN4, VWC2, PCDH18, TBCEL, ZEB2, AHCYL2, TIA1, HDAC9, KLHL14, DACH2, BBX, CTNNBL1, DYRK2, TENT5A, IMPG1, UBE3A, ABCC1, CCDC85A, RAB38, PCTP, CA10, KCNS2, FAM120A, MAP3K20, SCLT1, SYF2, QTMAN, CDCA7L, DACT1, EGFR, AOPEP, POU4F2, DTHD1, DAB2, DNAJC28, AXDND1, DIPK2A, CNKSR2, POU5F1B, SUGCT, ARL14, NFIA, RNF17, SENP6, ZBTB49, NPHP3, NCAPG, SIRT1, NCKAP1L, KHDRBS1, TMPRSS11A, SOX21, UGT8, SLC17A8, BET1, PCYT1A, NARS2, FBN1, ARSB, GIMD1, GINM1, BRINP3, LMNTD1, NAA20, ANKRD7, DOCK2, SYT1, GREB1L, ETS1, PIGC, LDAH, FGF12, C11orf87, VTA1, REL, TXNL1, CEMIP2, CDH8, MNAT1, CEP128, PWWP3A, ZC3H11C, MTSS1, SH3RF1, OBI1, DAOA, SMAD4, EYA1, MAT2B, CACUL1, PTGS2, RUNX1, UNC5C, RANBP3, PCDH10, NBAS, ITGA4, DESI2, PRKAA2, NAALADL2, ADAD1, HMGCLL1, PLCB1, ARHGAP10, ADCY8, LARP1B, FNIP2, KIDINS220, SEC22A, DENND11, CHN1, KIN, TMEM38B, COL6A6, CASP3, PITX2, CPNE4, IRAK1BP1, PDE7A, ZNF785, YWHAZ, PTPRM, BUD13, GATB, FSIP2, ATP23, FGFR4, CEP120, NUDT12, SOX6, ZPLD1, FMNL3, TDRD3, IFRD1, ARMC3, MMUT, OR2J2, KCNE4, TMEM135, CDCA7, IL12RB2, BANP, MCF2L2, MACF1, LRRN3, SLC24A2, RANBP9, ARTN, PKIA, PTPRK, TRAT1, SCHIP1, KCNN2, CACHD1, DAZL, ZNF398, CADM1, CNOT6, CLVS1, KLHL32, SESN3, EXPH5, DKK2, SFRP4, BHLHA15, UBE2H, DENND1A, ELP6, KCNQ5, NDST4, TM4SF1, RGS2, HTR2A, HDAC1, ANO6, SPANXN4, GUCY1A1, KCTD3, GALNT1, COXFA4, CUX1, SLC22A15, ARSJ, SLC26A7, TGFBR2, PRPF38A, ANK3, MELK, SLA2, SP100, UBE2U, SAMHD1, NMUR2, MTRR, ZNF616, SLC16A7, PRRC2C, GOLIM4, PSEN1, GLS, LRRC66, MATCAP2, LRP1B, AQP4, DAAM1, EXOC5, REV3L, FAT1, RAB2A, WIF1, ARRDC3, TAFA1, FAM107B, SEMA6A, FHOD3, TEAD1, GRIP1, TFAP2D, CDKAL1, ST3GAL1, BAZ2B, BPTF, POM121L12, NUDT6, CAV2, PCDH7, PTPRO, MEX3B, CNTN6, CDH26, TENM4, CPXCR1, SYPL1, NFIB, GABRG2, TSC22D1, PPP2CA, GALK2, SS18, VEGFC, LEKR1, TMEM65, NRIP1, RGS18, PEX5L, CFAP299, COX15, ENKUR, SMC2, YAE1, TLE4, PTCHD4, POU5F2, OCIAD2, RNPEP, SLC3A1, IRS2, SPIDR, C1orf198, GPD2, TET2, NCALD, ANO3, IGFBP7, SCN11A, DCSTAMP, FHIT, MCTP2, AMY1A, LYSMD4, NFU1, SYNE1, COBL, SLC38A4, ST3GAL6, ACO1, CDC42EP3, GALNT15, SORD, FAT4, SLC30A8, DCTN1, PLET1, MSGN1, SPRED1, BBS9, SLITRK1, PTCHD3, ZNF446, NEK10, AGA, MTUS1, XPO1, ANXA1, GK2, DLGAP1, STRIT1, PARP8, PALM2AKAP2, CAVIN4, KCNMB2, COL25A1, VPS13B, ART3, MED26, DCD, CLEC2D, PABPC4L, CDK14, SLC6A6, DGKH, ANKRD6, TPK1, TEC, FNBP1L, CEP192, EPHB1, ABCB5, ANXA10, CC2D1B, HERC1, POU2F1, ATP8A2, ACTL6A, ABCC4, KDM3A, PJA2, LOX, MYO5A, CCBE1, GLI3, PLXNA2, CRACD, FAM135A, SNCA, DLG1, SPATA31D1, NRXN1, AP4E1, HNRNPD, CREBBP, MRTFB, PTP4A3, CCDC93, KCTD4, RNF216, TBX15, PTX3, RERGL, PPP1R16A, GMNC, NUMB, LRIG1, SPEN, CLASP1, NRN1, DLGAP5, BCHE, CDYL, SELENOK, FAM135B, RIPOR2, KDM8, MOBP, DCK, TRPS1, DSCAML1, STT3B, AGTR1, SLC28A3, SYT4, CCDC179, KCNK9, PLPP3, TLK1, STAM, PI15, FAM76B, RPE, RDH14, ZBTB20, ZNF311, SGCD, RBBP6, KLHL29, ZNF735, C18orf54, PPP1R9A, P4HA1, PUM3, PXDNL, CAMK4, EIF4G3, ABI3BP, ICA1, SDCBP2, WDR41, COPS9, MED28, RSPO2, ROBO2, DIS3L2, PPM1F, ZNF532, SLC7A14, SLC40A1, ZFPM2, PEX2, SRBD1, STOX2, RGS7BP, SOS1, OGFRL1, SPOCK3, SLC9A8, HOMER1, KCNK2, CYP7B1, PTPRD, ANKRD17, NEGR1, SKOR2, MCTP1, ARID1B, KBTBD8, DCC, SLC6A15, RUNX1T1, SLC24A3, TMCO2, SSUH2, ZSWIM5, ATP6V1H, CAMTA1, SIL1, DBX2, CADM2, DEF8, CCDC160, FRMD4A, ZNF326, PRKACB, LYPLAL1, CCDC71L, UBE2E2, SUCNR1, QPRT, VGLL3, CLDN18, DOCK4, KCNQ3, XDH, INTS8, RASEF, WDR19, MAP4, TRIM2, LRRC7, RGS6, TMEM200C, ENOX1, KHDRBS3, HIF1A, ERCC6L2, FILIP1, ZFAT, RGL1, ATF7IP, SLF1, TBKBP1, SEMA3D, LARGE1, GRIK4, CCDC68, DENND3, SGPP1, MACIR, ARHGAP21, ATR, GALNT2, ZIC1, CRHR2, NOL7, NEDD4L, LMNB1, USP25, UBE3C, ZC2HC1A, TMCO5A, EXOC4, MUC17, LDHB, COX7C, CHD9, OR1L6, MTHFS, TENM2, NKAIN3, POT1, ZNRF1, TERF1, REEP3, PRKAG2, MITF, IL12A, EYS, TRAM1L1, DOK6, ETAA1, CYCS, GNAT3, MLLT3, TUT7, MSH2, ELAPOR2, SOCS5, WDR75, GPR37, FRYL, NKAIN2, TIPARP, SYT14, MCUB, BRAF, PGM3, CLIP1, DGKB, MYO16, FAM240A, DDX53, EPHA5, MYRIP, CHORDC1, PLCL1, BMP5, ZNF777, RPA4, FOXP2, CRADD, KLF3, FBXO48, SNAPC1, CHST9, ASPH, TBC1D23, ZNF675, TRIB1, AHCYL1, MPRIP, LYST, CCDC60, PRMT3, GPR85, IL7, RRP9, KDM6A, NRSN1, GARNL3, EFNA5, KMT5B, RAB28, PRR16, CYLC2, CDK17, NAV3, SRP14, HMBOX1, FAT3, VIT, AKAIN1, ZNF521, STAT1, CCDC80, RUVBL1, MC2R, PTN, XRCC4, DTNBP1, SLC4A4, PRDM9, FLRT2, GALNTL6, C12orf71, TMEM106B, SLC11A1, ATXN7, COMMD1, LRRFIP2, RPS29, WBP2, RP1, TNS3, COMMD10, HEATR6, DNM1L, NELL2, ACVR2A, YBX3, PTGS1, FANCD2, NCR3LG1, NUP35, MC4R, KCNK12, LY86, PABPC1, TNN, ARPP21, SMARCB1, EPHA7, C7orf25, NOX4, ZNF804A, KIF26B, SEMA6D, PIK3R1, LRRIQ3, GRIK2, COQ2, AFF3, MRPL13, FAM186B, BTBD7, CPOX, SLC2A13, MAP9, ID4, SEL1L, PRR20E, FAM174B, TBC1D5, REEP1, GSDME, RPL22L1, MDN1, NMNAT3, SULF1, TMEM117, IL6, CERS6, WSCD1, CHCHD7, HEYL, ZHX1-C8orf76, C6, AUTS2, FDX1, PHYHIPL, KLF2, USP33, HTR1E, KCNB2, KIAA1958, PKN2, PBX1, PLSCR2, RAB3C, CCDC54, FZD5, RND3, TBX18, PHF3, KCNJ2, NLGN4X, GAD2, HHIP, NFKB1, TRIB2, TBC1D31, CDH20, DAB1, PDGFC, TINCR, GBA3, FAM170A, VPS8, GDAP2, KPRP, NAP1L1, EXOC6B, SCFD1, PRELID2, DTX4, ADAMTSL3, SREK1, SLC44A5, FCHO2, THSD7B, LTBP1, TACC1, C8orf48, HGF, LRRC4C, UBE2J1, ALPK2, OSBPL8, PPP1R2C, LRBA, CENPW, GTF3C6, SLC35A1, TLE1, SH3GL2, METTL9, WNT16, EFHB, OR1F1, HACE1, RNF13, WDR93, CNTN1, DDX1, ALCAM, KCNC2, GRIA2, ADAM32, SCCPDH, PPP5C, KCTD16, SYNM, ATRN, LRFN5, ZNF470, MPHOSPH6, SKAP2, STRA8, SRSF11, ARHGAP15, KIF27, CA13, RBMS3, SOX11, VPS41, ATAD2B, RIMS2, LRPPRC, CHD2, LRIG2, CENPC, ONECUT2, HNRNPA3, EPHA3, STAMBP, CXXC4, GASK1B, RAD51B, DDX60, ABCA8, GNG11, USP38, CLCC1, KCNV1, SHC4, DENND2B, UNC13C, CBLL2, GNB4, AGR3, FTMT, EFCAB3, SMYD2, DCP2, ATIC, NPY, SETBP1, CEP112, PDE5A, UBQLN1, MANEA, LSAMP, KNG1, STPG2, CHD7, SBF2, PPP1R2B, PDE4DIP, CSE1L, BMPER, ZGLP1, TOMM20L, TYR, CDH18, RAPGEF5, FNTA, COL5A2, PFKP, POC5, YPEL1, SPAM1, NR1I2, GRM8, KCTD12, BRINP1, JARID2, LDLRAD3, RABGAP1L, WAPL, FGF14, EPS8, SQOR, COX7B2, MECOM, CDHR3, ATP9B, APP, CPS1, TMEM171, KLHL28, DLG2, TXK, STK10, SNX9, NMB, SLC1A2, AHRR, DDX18, STMN2, LINGO2, GLYATL2, DYM, RSU1, TSN, PTBP2, CAP2, PPP4R3B, RBFOX2, BNIP3L, SMIM30, HTR3E, MAN1A2, TMPRSS11E, RIT2, IDE, LRIF1, ADGRV1, C5orf63, PARM1, GABRG1, SI, FAM8A1, B3GAT2, ITPR2, MON1B, SHB, KLF5, GAP43, COL4A1, ALKAL2, ENPP2, FOXQ1, KIAA1217, RO60, CCDC178, MGA, TMPRSS12, SCAPER, TBC1D9, SST, ROBO1, PLXDC2, RSL1D1, NLGN1, TGFBR1, SLC10A7, CDH2, SRRM4, GXYLT1, CRCP, PARD3, ANO10, OTOL1, ZFP62, STXBP6, ST8SIA4, C1QTNF3, CCPG1, SMURF2, C8orf33, TRAF1, OR2H1, PLCH1, FREM3, LNPK, TNRC6C, RGMA, EEPD1, MFSD2A, PRIM2, LCLAT1, ABHD17C, NALF1, ACAP2, SACK1B, GAREM1, TMEM26, NRP1, TOP3B, TMEM168, FBXO33, FAM110B, RAG2, PGAP1, SP4, PHKG1, C9orf72, ZBBX, IKZF2, AK3, GRM7, MYT1L, DEPDC1, HS3ST1, TACR3, GJD4, SELL, SLITRK3, LRRTM2, RGMB, KMT2C, CRYBG3, RFX3, BICD1, FSHR, NCAM2, TP53BP1, TYRP1, CLINT1, SLC9A9, CTNNA2, TSPYL6, PHLDB2, DCT, WASHC5, HS6ST3, GABARAPL1, GRXCR1, FGD4, HABP4, MAGI2, GPR141, TENM3, TOX, THSD4, DLEC1, DDX20, USP32, RB1CC1, GADL1, FOXN3, UTRN, CGGBP1, ADTRP, FRAS1, MRRF, MYF6, HERPUD2, KCNG3, PPP1R17, OR2M2, SMARCA2, RASSF8, PDE3B, STOML3, PDE1A, ITGA1, OSTM1, HTR1B, DGKG, WRN, OGFR, DENND1B, RALYL, GOLGA6A, HSDL2, DERL1, LEPROTL1, GRM3, PTAR1, H2AC1, MIS18BP1, PPP2R5E, ANTXR2, PCDH15, GPR22, SRSF10, RAD51AP2, SIM1, MMADHC, OR9G4, SNX16, PRKG2, ZFHX4, SPIN4, PTPRJ, AREG, ANKRD26, C4orf33, CPED1, ADAMTS17, STARD4, CYTH3, ETV1, LAMC1, PBX3, CAAP1, EPHA6, NHLRC3, UBN2, DMRTA2, PAK5, CDK6, GPAT3, DOCK3, SLC30A5, PAXIP1, PCDH11X, RRM2B, GNG5, EXT1, ADGRL4, WWTR1, OAZ2, GGACT, PDLIM5, ENDOG, VWC2L, ATXN1, CCNG1, ZNF608, ARHGAP12, RCN1, HACD4, GJA3, OR52A5, SLC13A1, UBE3D, SLCO6A1, HOXC13, RAB3IP, AFF2, NAMPT, THSD7A, MPDZ, ASAP1, DMD, SH3BGRL, LANCL1, PRR20D, LRATD1, STAT5B, PIK3C3, BCLAF1, IPMK, PSAT1, DPYSL3, MAP7, OR5K3, HAS2, CENPE, MOB4, NR2F2, NETO2, TMEM131, MIB1, TMEM229A, CACNA2D1, CNTN4, TSPAN5, IRX3, CALB1, PDHA2, PRPS1L1, WDSUB1, DNAAF10, MID1, ITSN2, LRRTM3, NIPAL2, PID1, ZIC4, DYNC1I1, GRM5, PCDH17, TMEM161B, RASA2, CAND1, ZNF688, PSMB2, OR7G1, GABRA1, POSTN, ACTBL2, DST, SLC26A5, SNX13, DCN, ODAPH, VRK2, WDR72, RFPL4B, GYS2, DCLK2, GPC6, PRAG1, GALNT13, RRAGD, OSCP1, UBE2E1, TLL1, STK24, TCERG1, SLCO1B1, KCNJ3, SMCO3, MED30, YTHDF3, PMS1, HSD17B4, KCNS3, MYO1D, GPALPP1, SENP5, PAG1, TBX19, OTUD7B, MEP1A, ADGRL3, MXI1, GABRG3, PTPRQ, GPM6A, STAT4, GNAQ, TSEN15, TOX4, PRG4, TUSC1, PPP1R3C, CSNK1G3, NSL1, GPX8, RNASEL, FOXP1, MAGI3, B3GALT2, CNTNAP4, AKAP13, FRMD4B, NAF1, EPB41L1, ADRB2, SPSB4, POU4F1, ADGRL2, SCIN, MMP16, FCGR3B, MCC, SPAG16, HTR4, GPR65, SETMAR, RORB, C8orf34, TMTC2, CREB5, CDH11, RAC2, KCNH8, HIP1R, SATB2, TSC22D2, RASSF9, METTL15, PALS2, PUS7, SLC9A1, CPSF6, PLAAT3, SPRY2, GNPTAB, RPA3, DPY19L2, SH3YL1, ANKIB1, ZGRF1, GCLC, LRRD1, TXNDC16, BLTP1, PPP1R12A, CREB1, VPS54, PTH2R, WDPCP, MYCN, OR4C15, PLCG2, TBC1D22A, TTK, CCNH, LUZP2, SH3GLB2, LIPI, RPTOR, TACR1, CWF19L2, CSTF2T, KCNIP4, VRK1, PDE4D, SPRED2, RCSD1, SELENOT, NELL1, PTPRB, POU6F2, CPNE8, WDR70, DYTN, DTWD1, ADAM29, VAV3, LPGAT1, DMRT2, TASP1, RPS6KC1, BBOX1, CFAP44, CYTH1, PGRMC2, TTLL5, GPR149, OR2A14, HKDC1, UBR3, ERP44, UBE2E3, BCKDHB, ZNF189, TRANK1, SCMH1, SGCZ, FIP1L1, CYLD, ZBTB18, TRPM3, FAM241A, FAM13A, PLA2R1, PDE11A, SMARCAD1, PDZRN4, ITGAL, KPNA4, PLCXD2, TRPC7, GSPT1, SUMO4, PDE7B, GFI1, SENP2, CPA3, MFSD1, HDGFL1, OTOGL, MUCL1, NEK7, RAB11FIP4, PDCD6IP, UCP1, DEPDC5, PROC, LHCGR, CYP7A1, ZFP36L1, NMBR, EPC1, MSI2, CCDC59, SP3, ENTPD8, RAP2B, MDGA2, DTX1, ZNF175, ZBTB44, CASP8, SLIT2, CNBD1, HTR1A, ARHGEF3, LRTM1, ZNF776, TSPAN3, PPP1R8, PPP1R3A, HEY1, ILDR1, ILRUN, IGSF11, PTPRZ1, CABS1, CD109, CDRT4, CCDC171, TET3, DCAF4L2, OR4K14, SNTG1

Column: 2020_267096_NAPOLI_TABS7_SUPPL.xlsx-Common_Genes_MACS_SPP-SYMBOL
Genes (1755): RPL22L1, SLC12A2, ACTBL2, SP100, DAZL, TLCD4-RWDD3, COMMD1, ZNF776, PCTP, ADAD1, HDAC1, ACVR2A, TPRG1, DGKG, ATXN1, BAZ2B, ABHD17C, CLINT1, TAFA1, TMEM117, CALN1, COL5A2, VPS13B, NALF1, CCPG1, TMPRSS12, DMRT2, MTUS1, HAO2, PLA2G4A, TEC, UBN2, FCHO2, SNCA, KIAA1217, CNTN1, TMTC2, DCAF4L2, POTEA, OGFRL1, FAM76B, KCNV2, DTX4, GRM8, GPC5, C1GALT1, NPY, TSC22D2, DLG2, EPHB1, TEK, FBXO48, ROBO2, NEUROD1, NIF3L1, CCDC80, MYT1L, DDAH1, DOCK7, OSCP1, CHCHD7, CDK6, CSE1L, TRDN, MME, HMGCLL1, MTHFS, TBC1D5, CHST2, PTPRQ, SLC10A7, UNC5C, TUT7, LRRC4C, PTAR1, LARGE1, TM4SF1, LY86, IRAK1BP1, TOMM20L, BLTP1, BPTF, SLCO6A1, OPRPN, HIGD1C, CETN3, GARNL3, SYF2, RIPK2, MTSS1, PPP5C, SPAG17, AGA, LCLAT1, CREB5, ARL6IP6, UGGT2, NLGN4X, GABRA1, SNORC, FHOD3, MACF1, SPANXN4, COL4A1, MACIR, ZC3H12D, TNIK, NMBR, MDN1, PHYHIPL, RIMS2, ARHGAP15, ERICH3, TMEM26, NRG3, FMNL3, NAV3, PPP1R3C, SOX11, NTN4, SQOR, AP4E1, NOL7, KLF2, TACR1, OR4C15, TXNL1, OR4E2, TMEM229A, COX7C, RAG2, UBE2J1, PROC, LIN9, MYBPHL, PJA2, HNRNPA3, GALNTL6, ITGAL, HS3ST5, TSC22D1, ADAMTS17, EEPD1, PPP1R12A, KNG1, LNPK, LHCGR, NUP153, PRICKLE1, RNASEL, SH3YL1, CCDC171, DYRK2, ZNF616, RNF216, MARCKS, TICAM1, NALCN, MACROD2, POU6F2, ATP8A2, RGS6, ANO3, TAFA2, SCN11A, DTNA, EPS8, ELAVL2, CD3D, CAPZA3, HDAC9, CTNNA2, RND3, AREG, MSI2, DCDC2, FNDC9, GRIK4, DUSP26, MGAT4C, RAD51B, REL, WDR93, TRIM2, DAB1, CSTF2T, TMEM232, UBE3D, FIP1L1, CCDC59, PRPF38A, FSD1L, PTBP2, KIAA1328, HIF1A, LRRTM3, PAG1, SI, DSG1, NR1I2, DNAH11, ARHGEF3, KHDRBS3, GRIN3A, PAPPA2, HAS2, STIM2, GABRG1, DENND1A, ANO6, APBB1IP, SOX14, CSMD3, ABCA1, SLC17A8, TCP11, SKOR2, PTPRK, CHSY3, TXNDC16, SKAP2, MUC17, CAVIN4, CAP2, DMRTA2, AKAIN1, FAM107B, GBE1, CPSF6, C4orf33, MEP1A, DACH2, CDH20, PEX5L, RRP9, CARMIL1, ETAA1, SCIN, FAM170A, TSPAN5, AGBL4, PPFIBP2, EDIL3, TACR3, RPA3, FBXO33, PTPRB, GAREM1, RAPGEF5, ACACA, PAK5, CDRT4, FAM120A, AFF2, BMP5, CDH18, WDR70, WBP2, SPRED2, DIAPH2, STAT1, DDX60, ULK4, CBFA2T2, GALNT1, ZPLD1, CRACD, ITGA1, ZNF236, TFAP2D, OR2J2, EXOC4, CTNND2, RPS6KC1, SMARCAD1, TMEM260, CASP3, SLC16A7, TLK1, LSAMP, DNAJC28, SEMA3A, TRPM3, PLAAT3, SLC40A1, C1orf198, TOP6BL, MIS18BP1, ATP6V1H, LRGUK, POU4F2, PTGS2, AFG2A, CNOT6L, FAT1, GNG11, RCN1, ZGLP1, FZD6, KCNJ3, ATAD2B, SLC28A3, KIF21A, SLC30A5, DYNC1I1, SENP1, RERGL, KCNE4, MED28, TRIB1, CDC14C, ACO1, CYLD, DCLK2, C8orf33, KHDRBS1, ARHGAP10, EFNA5, MED26, EYS, KCND2, TCF7L2, ZFX, AFF3, CCDC93, EML2, MAGI2, SPP1, NCR3LG1, KCNA4, NMB, TSPYL6, FGF12, NIPAL2, NWD2, DYTN, SLC2A9, HDGFL1, KCNG3, CLIP1, CDK17, MED30, ADRB2, OTUD7B, TMCO5A, RFX3, MMADHC, LRRFIP2, FAM13A, WDTC1, GFI1, H2AC1, RORB, ANKRD17, SOX6, C5orf63, LRRC1, RAP2B, RIT2, MAN1A2, RGS7BP, EXPH5, TSLIG3A, SPATS2L, SLC38A2, PPFIA2, WNT16, GINM1, OR7G1, ID4, CLCC1, SYPL1, SSUH2, KCNJ2, MYO16, DISP1, SETBP1, TIA1, TERF1, RNGTT, UBE2U, ADAM29, PIK3C2G, SETX, CD226, PLSCR4, PYDC2, FDX1, EXOC5, SLC35F1, BHLHA15, LEKR1, ABCC4, ODAPH, DBX2, HLA-B, LUM, FOXP2, HEYL, RPS29, PRRC2C, RSU1, PLA2R1, TMEM108, PTX3, SMARCD3, TOP3B, HTR1A, ARRDC3, PDE7A, SIRT1, MPRIP, CHD9, RGL1, CHD2, PHLDB2, GOT2, FNDC3A, RGPD1, BCHE, PARD3, POU2F1, LMNTD1, SYNE1, PTCHD4, PKN2, RRAGD, ANKRD6, C18orf54, DCT, ELP6, PTH2R, PHKG1, SCCPDH, MTREX, RANBP9, FAM8A1, UBE3A, APP, SLC9A1, PARM1, LRBA, CADM1, TTLL5, OR9G4, VRK1, NRIP1, QPRT, INTS8, WWTR1, FAM3C, SYT4, ST3GAL1, ARMC3, SCMH1, CDHR3, PBX3, CAAP1, PLPP3, MYRIP, ACTL6A, TMEM68, NEGR1, PUS7, PHACTR1, PTPRZ1, RNF17, BCKDHB, MPEG1, GPR149, NCOA2, DIS3L2, KCNIP4, ACTR3B, SUMO4, GSPT1, SLC4A4, EFR3B, NR3C2, CCDC160, VPS41, TRPM6, PIK3R1, RAB38, GATA3, ARTN, HSD17B4, PDE1A, PGRMC2, KIAA1958, GPR65, SLC35A1, TMEM45A, ZNF521, GATB, CPNE4, PPP4R3B, BMPER, RUVBL1, PDZRN4, FAT4, SLA2, KIF26B, PRKAA2, ZFP36L1, TMPRSS11D, PIK3AP1, CNTNAP2, PRDM8, JADE1, TNRC6C, HMCN1, AMY1A, EPHA3, DAB2, GAD2, SLF1, TRPS1, CA13, UNC5D, DOK6, FAM186B, ZNF675, ANXA1, SRBD1, TRPC7, USP25, TCN1, MRRF, ZNF804A, WDR72, PIGK, SGCD, SLC8A1, CHD7, RB1CC1, GALNT2, NCALD, PALLD, CAPN3, TET2, GREB1L, COL11A1, ZPBP, ANKIB1, PTPRD, YBX3, VAV3, SYT10, OSBPL1A, HNMT, LDAH, C11orf87, LYSMD4, CYLC2, NRXN1, DNM1L, CYP2R1, HERPUD2, CENPE, SLC24A3, STOML3, KCNV1, TFAM, CREBBP, BBX, BUD13, PLXNA2, PBX1, LRPPRC, ZNF385D, PDE4DIP, TYRP1, HOXC13, ADAMTSL3, SH3BGRL, KCTD8, GYS2, YWHAZ, ANKRD26, NUDT6, STAMBP, PCDH20, ALDOB, NKAIN2, PHF3, HSDL2, GALNT15, UBE2H, PPP2R3A, DENND5B, CLDN18, MC4R, YPEL1, FGFR4, ELAPOR2, SNTG1, CASP12, CHRNA9, SIM1, KITLG, ATIC, PABPC1, RPTOR, DTX1, KMT5B, NR2F2, TMEM200C, GRID2, TBC1D31, SLC1A2, KCTD3, KCTD18, JARID2, NPHP3, SPEN, USP32, AGTR1, SCFD1, PTEN, CSMD1, UBE2E1, CALB1, TMCO2, ZNF777, HENMT1, NFU1, SLC2A13, ITGA4, COX15, DPP6, GRM3, CDC50B, HEY1, OSTM1, SNX13, SLC43A2, PTN, ARHGAP21, DCDC1, MGA, PKIA, HACE1, TOX4, MEF2A, TRAPPC9, CABIN1, KCTD4, TUSC1, SMYD3, RALGAPA1, KCNN2, CTNNBL1, MYF6, PUM3, PALM2AKAP2, PCDH10, FRMD4A, CEP350, NCKAP1L, TMEM65, UCP1, PTCHD3, FZD5, GPX8, WASHC5, ALPK2, CXXC4, LRTM1, DCTN1, JPH1, ARHGAP12, ETS1, CHN1, CACNB2, PABPC4L, TASP1, CASP8, NEK7, KDM3A, NUDT12, LHX8, GPR26, UBE2E3, HIP1R, FNTA, GRM7, UVRAG, VWA3B, SAMHD1, SESN3, DOCK3, TEX47, RDH14, HMBOX1, TBC1D23, RBBP6, SULF1, EIF4G3, GRM5, ASB3, ATRN, NCAPG, MRPL13, ZNF532, RGMA, STK10, PRKAG2, STXBP6, ATXN7L3B, RO60, SLC44A5, ABCB5, CFAP299, MFHAS1, BRD7, CA10, C8orf48, RASA2, MAT2B, FOXN3, PDE3B, MCC, AGTPBP1, LRP1B, MAP4, GSDME, ARL15, MPDZ, IGF1, TRIM36, PLET1, HEATR6, OR4K14, PIK3CG, TSPAN3, ZGRF1, SPRED1, CHL1, SRP14, KCNQ5, TENM3, FSHR, BBOX1, ANP32D, EMB, DPY19L2, PAXIP1, NKAIN3, AUTS2, PCDH18, SST, RANBP3, GCLC, KLHL14, COPS9, MUCL1, GDAP2, NCAM1, RPS6KB1, IRS2, ZNF446, GLYATL1, SPAG16, GNAI1, NRSN1, DMD, AFM, OGFR, CAMTA1, ZNF311, CHST9, PCDH11X, SMCO3, FAM110B, FGD4, GNPTAB, GPAT3, CEP192, PLCG2, SIL1, CADM2, SMC2, TMEM131, ZFHX4, ARL14, CPOX, LEPROTL1, TRAT1, NBAS, DDX20, MCF2L2, REEP3, HINT1, HTR4, CD109, GJA3, ABCC1, EFCAB3, LMO7, SOX5, ANKS1A, MYO1D, FCGR3B, ABRA, CPXCR1, SLITRK3, ATR, ENDOG, GPC6, MARCHF1, DTHD1, ADAMTS3, NDST4, TFPI, ZBTB44, SETMAR, RAB3IP, GNB4, WDR19, NFIB, CCNI, LTBP1, DDX42, CBLL2, YAE1, ILDR1, TMTC3, ALKAL2, CABS1, CACNA2D1, XRCC4, GPHN, ATF7IP, OLFM3, RAP1GDS1, GOLIM4, DSC1, PRMT6, EHBP1, PRELID2, TFEC, KIDINS220, TANC2, TSPAN12, PPARGC1A, ITSN2, ANK3, FGD6, LRRTM4, VIT, COMMD10, PPP1R8, QPCT, DENND1B, MON1B, GRIK2, HNRNPD, STXBP5L, DLEC1, SRGAP1, C8orf34, DKK2, YWHAB, ILRUN, PDE11A, ANO10, PLSCR2, CHD1L, FAR2, NEK10, TRAM1L1, SOX21, SPOCK3, POT1, NELL2, CPQ, PIP4K2A, OTOL1, TNIP3, ABCA8, USP33, NAF1, RNF13, TNN, ZHX1-C8orf76, PDGFC, PCDH17, CCDC68, RASEF, TMPRSS11A, GJD4, BARHL2, MOBP, SEL1L, ASPH, CBLN2, PPP1R2B, TMEM106B, FAT3, DLGAP1, E2F6, SLC7A14, SMARCB1, CCDC85A, SUCO, GRIA2, SEMA6A, ONECUT2, HERC1, SMAD2, LRRN3, C13orf42, SUCLG2, RUBCNL, DENND11, VWC2L, SLC6A6, DEPDC1, CAND1, SLC13A1, RPE, WIF1, NRP1, KCTD12, AHCYL2, MNAT1, PSMB2, LLPH, SLITRK1, ROBO1, TSEN15, SPAM1, TMEM171, CREB1, DIAPH3, ARSJ, SS18, LRIG2, RABGAP1L, ANKRD7, DPYSL3, ZBBX, ZNF823, PSEN1, TMEM161B, DGKH, SPIDR, GASK1B, SLC26A7, ADAM32, DOCK9, DTL, MRO, P4HA1, SHB, GBA3, DEPDC5, GUCY1A2, AHR, SLC35E3, IDE, ZNF326, PRAG1, ZEB2, SHC4, SGCZ, RAPGEF2, DYM, PRR16, GALK2, FAM135B, ADAMTSL1, SLC9A8, TRIQK, ABL2, BRAF, KCTD16, DPP10, ZFPM2, IGSF11, NAMPT, PTPRJ, SDHAF3, SYK, NETO2, OSBPL8, CHN2, RIMS1, ZFAT, WDPCP, TDRD3, NFKB1, GALR1, EPC1, KCNB2, MDM4, STRA8, MYO5A, NPBWR1, PRDM9, OR2A14, FBXO10, CFAP44, DCK, PIGC, GTF3C6, RANBP17, PLCB1, DCC, CRCP, ODF1, ICA1, BICD1, ARPP21, PFKP, ZNF688, CCDC6, MSH2, AGR3, TIPARP, ARL4A, GALNT13, B3GALT2, LANCL1, KIF27, KIN, EIF3L, MAP9, PMAIP1, TNKS, MBL2, SLITRK6, STPG2, IRX1, NELL1, PPP1R3A, STOX2, GLI3, DAAM1, ITPR2, FZD1, LAMA2, RBFOX2, MRTFA, BCLAF1, ZNF385B, OCIAD2, PPP1R2C, DNAAF10, CNTN5, CC2D1B, KCNK9, PHLPP1, SEMA3E, USP38, LRRTM2, HDLBP, STK24, LINGO2, ALDH1A3, MDFIC, SLIT2, PCNP, SYT1, NAALADL2, RUNX1T1, UBE2E2, NARS2, PRR20E, BBS9, IGFBP7, CYP7B1, CDYL, MIB1, FBXL13, PLXNA4, MRTFB, RPA4, PGM3, SCAPER, AHCYL1, TOR2A, CCDC179, ANGPT1, DTNBP1, ECT2, POU5F2, BRINP1, RBMS3, RSPO2, TOX, TBCEL, CHODL, THSD4, MAP3K20, TBL1XR1, CGGBP1, AKAP13, FBXO4, RTP4, ENKUR, ANKS1B, CACUL1, CA8, PLXDC2, HCN1, CNKSR2, RCSD1, DGKB, ZNF398, THSD7B, PAM, FAM241A, ZBTB18, EPHA5, HTR1B, CNR1, ZNF470, ERP44, ST8SIA4, CYTH1, CLASP1, CYP7A1, NSD1, LMNB1, TCERG1, CAV2, ZFP62, OR2M2, PRR20D, ICA1L, FRYL, SORL1, RSL1D1, TINCR, PCNX2, EPB41L4A, ZNF785, QTMAN, WRN, SENP5, NRG1, NLGN1, RAB5IF, GIMD1, COQ2, SACK1B, DENND3, SPSB4, IL6, IMPG1, WAPL, ADCY8, CRADD, SLCO3A1, GPR37, CNTLN, TENM4, MTRR, UBR3, COBL, B3GAT2, EPB41L1, LOX, ZBTB20, ADGRL2, SYT14, IPMK, VPS8, TBKBP1, STMN2, PLOD2, CNTNAP4, HOMER1, FNIP2, TTK, CENPC, DDX1, FAM135A, MMUT, WDR41, PI4K2B, IL20RB, PITX2, ADGRV1, C7orf25, ATP23, POU4F1, TGFBR1, SRSF11, CADPS, DSC3, INTU, PPP1R9A, PLA2G7, RUNX1, EFHB, RFPL4B, FRMD4B, UBQLN1, RGS2, OTOGL, PDHA2, DST, EVA1A, FAM174B, KDM8, SP3, LRRC3B, ENOX1, CLVS1, PDGFD, SLC30A8, CUX1, SNAPC1, HHIP, CASK, TBC1D9, GRXCR1, GPM6A, FIGN, CDC42EP3, ANXA10, STAT4, BRINP2, ADGRL4, MAGI3, NDUFV1, AAMDC, LRATD1, TLE4, KCNK2, LDLRAD3, DPYD, CTSC, FGF14, LRRC66, KLF12, SMIM30, RRM2B, MZT1, TET3, NFIA, MKLN1, SNCAIP, HABP4, MMP16, KBTBD8, VRK2, DDX53, ADGRB3, COXFA4, PPP1R17, COL25A1, BRINP3, CRYBG3, GKN1, ABI3BP, LRIF1, CPED1, CDH2, NIBAN1, PLPPR4, TENM2, ATL2, ERCC6L2, SMARCA2, SCHIP1, HGF, SLC44A1, L3MBTL4, TNS3, TECRL, GK2, KMT2C, PRG4, GPR141, CCDC54, IFRD1, MEOX2, NMUR2, CDH11, NKX6-1, FSTL4, PTPRM, PCDH7, HTR1E, CDKL4, SLCO1B1, KPRP, SPATA31D1, POU5F1B, KCNS3, FSIP2, RAB11FIP4, MAB21L2, ZC2HC1A, PPP2R5E, FHIP1A, FNBP1L, LARP1B, TRAF1, LDHB, RAB2A, CWC27, AK3, YTHDF3, FREM3, PPP2CA, MPHOSPH6, CNBD1, SCLT1, CCDC71L, IL7, TXK, PDZRN3, VPS54, PXDNL, MET, FTMT, GPR85, LIPI, NOL4, PRPS1L1, KLHL4, KCNQ3, PTP4A3, SRRM4, GABRG3, FOXP1, DAOA, PI15, SAMD9, DACT1, SBF2, CHORDC1, BET1, GOLGA6A, POM121L12, PDE4B, GMNC, HOMEZ, ULK2, VSTM2A, C1QTNF3, HIVEP3, SENP2, ATP9B, KCNS2, EPHA6, UGT8, SLC6A15, TSN, SDCBP2, EXT1, PPM1F, SEC22A, AQP4, LUZP2, SFRP4, SYNM, DNAJC3, CDH12, TBX15, FANCL, CCDC60, HS6ST3, CWF19L2, ART3, SYNPO2, SLC39A10, FOXQ1, ZIC4, SLC24A2, LRIG3, NCAM2, NEDD4L, CCDC13, PCDH15, ZNF175, SOCS5, DENND2B, SH3GL2, CACNG5, FANCD2, CRHR2, RALYL, NHLRC3, MID1, ZIC1, CEMIP2, GNG5, EPHA7, RP1, TMEM135, SH3RF1, GNAQ, FRAS1, EOMES, OSMR, RAC2, TP53BP1, SEMA3D, STARD4, TACC1, TLL1, MELK, LSM8, FAM184A, ADTRP, KCNC2, TENT5A, TPGS2, HAO1, ZNF608, SOS1, SLN, POU3F4, RASSF8, PELI1, MOB4, WDSUB1, TANK, RIPOR2, SPPL3, SNX16, DCP2, LYST, AP3B1, GNAT3, ZBTB49, GUCY1A1, CYTH3, SYNE2, IL12RB2, MECOM, PDE4D, HTR3E, CEP128, CCNG1, CYCS, HKDC1, CACHD1, FHIT, KHDRBS2, ALCAM, TDRD7, CSNK1G3, LRRIQ3, EXOC6B, MCUB, RPL5, NXPH1, ACAP2, FLRT2, TGFBR2, PLCH1, CENPW, PGAP1, ARAP2, VGLL3, GRIP1, DOK5, SREK1, PARP8, PEX2, TBC1D22A, PDCD6IP, SLC9A9, UTRN, ASAP1, CDH26, TLE1, CNTN6, PTPRO, SUGCT, ERICH4, SLC11A1, DOCK2, PDE5A, NAP1L1, NOX4, HTR2A, LYPLAL1, CCNH, NAA20, SELENOT, COX7B2, CEP120, GADL1, OR52A5, COPS8, PLCXD2, GALNT7, FBN1, MSGN1, PRKG2, SPIN4, PGR, SENP6, LRFN5, ENPP2, XPO1, C12orf75, PAK6, LAMC1, RAB3C, JAZF1, PTGS1, MXI1, SPRY2, OAZ2, ARID1B, AXDND1, SLC38A4, CPNE8, SMURF2, CCBE1, KDM6A, OR1L6, OBI1, TBX18, CNTN4, COX16, EYA1, REEP1, CCDC190, KLF3, PID1, NUP35, FAP, GPD2, IKZF2, STAT5B, SIAH1, DSCAML1, RASSF9, OR5K3, CDCA7, PLCL1, DEF8, INPP4B, DCSTAMP, EBF1, DDX18, TMPRSS11E, RGS18, NSL1, SGPP1, ZSWIM5, ENAH, AKT3, DIP2B, SELL, SPATA16, MCTP1, NRXN3, CLEC2D, MADD, POC5, GPR22, DZANK1, PHTF2, MTTP, DTWD1, TYR, DACH1, NMNAT3, MCTP2, MLLT3, CPS1, GLS, TAC1, SELENOK, SUCNR1, SLC3A1, KLHL28, ZNRF1, SMIM20, UBE3C, RNPEP, KCNK12, HNF4G, KCNMB2, PDE7B, RIPK4, CDK14, PPM1B, ZNF189, DLGAP5, IRX3, ZNF487, VEGFC, TRHR, VWC2, SESTD1, EFR3A, NUMB, MITF, C9orf72, KPNA4, SNX9, SMAD4, GABRG2, TMPRSS15, DCD, WDR75, RARS2, SATB2, DOCK4, KLF5, LRRC7, ADGRL3, PCYT1A, ATXN7, PRIM2, HS3ST1, CAMK4, PRKACB, GLYATL2, NREP, ETV1, DIPK2A, TRIB2, BANP, PRMT3, OR2H1, PPP1R16A, TTN, RAB28, MAP7, MFSD1, LMBR1, STT3B, CDKAL1, GGACT, OR13F1, KLHL32, METTL15, ZSWIM6, ST3GAL6, LPGAT1, CEP126, SRSF10, GXYLT1, CWH43, LMO3, SSBP2, CCDC178, REV3L, RAPGEF6, TEX9, GRIA4, MEX3B, MATCAP2, CNOT6, DESI2, MYCN, TPK1, DIRAS2, ANKRD30A, KLHL29, CTXN3, BTBD7, IL12A, STAT5A, PKD1L1, TBC1D32, LRRD1, SP4, ONECUT1, ATP10D, CEP83, CDCA7L, MAPK10, C6, DCHS2, GABARAPL1, METTL9, MDGA2, ARSB, SLC26A5, DNAH14, GPCPD1, SORD, UFSP2, SLCO4C1, PRKCA, KCNT2, KLHL1, PAX6, SEMA6D, DCN, LRIG1, TRANK1, RAD51AP2, PMS1, THSD7A, ZBTB10, FILIP1, GPALPP1, SH3GLB2, MC2R, UNC13C, AOPEP, STAM, CPA3, VTA1, SMYD2, PSAT1, MTX2, PDLIM5, EGFR, LPL, TMEM168, CFAP20DC, SDK1, ANTXR2, KAT6B, NRN1, PIK3C3, DLG1, FSTL5, TEAD1, CBLB, LRRK2, MANEA, CEP112, CDH8, SPATS1, ZNF735, KCNH8, SLC22A15, BNIP3L, CERS6, OR1F1, ENTPD8, COL6A6, AHRR, DERL1, GNPDA2, GAP43, GCA, C12orf71, CCSER1, RGMB, MFSD2A, XDH, MINAR2, ABCG8, TMEM38B, HACD4, POSTN, TBX19
